Paper: PMC9008773
Gene lists read by software from the paper's tables and supplementary files (Rummagene). Names were converted to human gene symbols, whatever the organism studied; row order is not kept.

Column: fonc-12-813275.nxml--Gene_symbol
Caption: proteins and corresponding gene names, annotations, and scores are listed in Figure 4 and **Table 2**  Predicted functional partners of LAGE3 proteinOSGEPTP53RKC14orf142TPRKBOSGEPL1TMEM187ILF2EIF4A2NFYBEIF4A1
Genes (10): TP53RK, NFYB, EIF4A1, ILF2, TPRKB, OSGEP, EIF4A2, TMEM187, GON7, OSGEPL1
